Paper: PMC8112253
Source: Rummagene, which extracts columns of genes from supplementary tables. Genes are given as human symbols even where the study used another organism, and not in the table's order.

Column: pgpm-14-533.nxml--SNPs
Genes (9): ASAH1 BRCA1 BRCA2 CTSG RAD51 RAD51B TEAD1 XRCC4 XRCC5
